Paper: PMC9529892 (part 4 of 4)
Gene lists read by software from the paper's tables and supplementary files (Rummagene). Names were converted to human gene symbols, whatever the organism studied; row order is not kept.

Column: 41598_2022_20927_MOESM10_ESM.xlsx-Table_S1-TF_regulons_including-Unnamed_96
Caption: GATA3, and PPARG19. TF regulons, including TFs and all targets, are shown in Table **S2**  Supplementary Table S2
Genes (290): AUNIP, DSTN, KLHDC3, ABHD2, EIF4A3, SLC30A2, PRSS8, GABRR3, ADCK2, CCNE2, ANKRD22, IDH2, ANKRD50, SLC39A2, LRRC17, PIGX, MSMO1, MANF, RGS9, GPR12, SVOPL, TSHZ2, TNFRSF12A, MROH2A, SPTSSB, HAVCR1, RNASE7, GPR87, PLCD3, RAB11FIP4, HMGB3, SAE1, PCSK6, S100A16, SMS, TIGD2, ERP27, HACD2, MORN2, MEGF6, USH2A, HSPB8, PEPD, BLVRB, NME1, ANXA9, FREM2, RFC4, SLC2A6, SH3BP5, VWC2L, VWA8, RFC2, CSTA, RAB27B, BCL2L1, PDE4D, BCAR3, PARD6B, TLE4, FOXF2, PRR15L, TMEM165, PPT1, TMPRSS2, TUFT1, DBI, SNX4, CATSPERE, BCL11A, NGEF, FDFT1, PSMB3, PRDX1, NPPB, TP63, DDIAS, RAB20, GGCT, BSPRY, TUBA1B, GALNT13, NDRG2, BMAL2, GCLM, ARHGAP6, CYP3A7, SQLE, VGLL1, SCCPDH, TRMT6, CKS1B, KCTD5, TWSG1, PEBP1, EAF1, OSGIN2, SLC22A17, GJB1, PITHD1, GDPD3, MB, TRIB3, GDF7, GNA13, SNRPB, RALBP1, RHOU, JAKMIP2, CWH43, SLC31A2, FBXO38, CXXC5, CDC6, SYT7, SCPEP1, ENSA, C4orf46, ABCD3, PMEL, HSD3B1, ARL6IP1, IRS1, JPT1, FADS1, DPM3, MYLIP, CTNNBL1, KCND3, RNASEH2A, ENOPH1, NOCT, PRSS3, TMEM106C, BPGM, EMP2, FKBPL, CENPN, ACBD5, LACTB2, ARL10, TMPRSS13, UBE2T, SLC46A2, AMTN, CLDN4, KLHDC7A, NKIRAS1, KRT33B, ZNF114, CAPG, NEU1, GDF15, AP2S1, FEN1, PCNA, SLIT3, ZWINT, DDAH1, NHERF4, TMEM97, UQCRQ, TSPAN1, SCIN, KRT40, SPINK8, FAM162A, FBXO45, CDH1, BIRC5, SPRR3, MCM2, SLC46A1, ACER2, MOSPD1, FAM25C, CYP11A1, S100A14, SPRR1B, CCNE1, LGR5, CEBPA, CDK2, AMACR, CRISP3, CYP4B1, ODAM, GDE1, SGK2, ZNF488, TDRKH, MAL, STBD1, LRRC59, RIMS2, PRDM11, CCDC43, KCNG1, PLCH1, CDS1, GLRX5, GUCA2A, QPRT, FSTL4, MISP, ZYG11B, HOXA5, SNRPB2, LPA, MBIP, ROR1, CST6, CMTM3, SKA1, SQSTM1, ZNF516, RNF222, GZF1, PALM3, SLC27A2, ACSM3, ALAS1, PPP1R14C, PTPRO, EBP, SLBP, MIS18A, SLC50A1, AKR1C3, IDI1, SULT1E1, SLC19A2, JPT2, KRT23, S100A5, FAM25A, ENDOD1, CNGB1, SOWAHB, FBXL13, UPK3A, CLDN9, POP4, SLC39A7, BAALC, TLCD1, ACSL1, SPAG17, TESK2, UBASH3B, SLC25A43, CBX1, ICMT, UNG, SEC23B, PLS1, SGMS2, MED8, SPRR1A, WNT5A, TTYH1, GALM, KRT18, PRAP1, PSG4, HOXD1, CALR, LDLRAD4, MEIS1, CD24, CTSV, COPRS, HS2ST1, ATP6V0A4, GINS1, CST1, UTP18, KRT33A, ACSF2, NCEH1, PRDX4, GPD1L, RCC1, INSIG1, MAP2K1, ABHD12, TOMM34, NCCRP1, RBBP7, TTC39A

Column: 41598_2022_20927_MOESM10_ESM.xlsx-Table_S1-TF_regulons_including-Unnamed_97
Caption: GATA3, and PPARG19. TF regulons, including TFs and all targets, are shown in Table **S2**  Supplementary Table S2
Genes (79): CR1L, SHD, SLC9C2, ZNF80, LILRA5, NSG1, IRF4, CYB5R1, NOS2, GZMB, C4BPA, SMTNL1, CTLA4, COXFA4L3, SUCNR1, FABP5, ZC3H12D, IL19, TUBB2B, DUSP4, TNFSF18, IL21R, ZBED2, IL32, PDCD1LG2, MTHFD2, MCC, IL27, CSF2, INA, PRXL2A, NRCAM, AQP9, HBD, CD177, HR, APOBEC3A, NSUN6, ICOS, CFAP57, IL17F, TNFRSF9, SAA2, TMEM169, TIGIT, PYGL, EVA1A, SLAMF8, CRTAC1, PMCH, CXCL3, HEATR9, CXCL6, SLC28A3, NFE2, ODAPH, C2CD4A, SMCO4, NGRN, PROX2, INSM1, CXCL8, SERPINB7, IL21, CLC, IL2RA, TNIP3, FCRLA, DNAJC5B, TCEAL1, RHOH, HOXA1, ROS1, CHI3L1, SOX15, SLCO4C1, CCR4, KRT81, BPIFA1

Column: 41598_2022_20927_MOESM10_ESM.xlsx-Table_S1-TF_regulons_including-Unnamed_98
Caption: GATA3, and PPARG19. TF regulons, including TFs and all targets, are shown in Table **S2**  Supplementary Table S2
Genes (139): ATP5MK, RNF167, PSMD7, PHF5A, PTTG1, TMEM25, TNFSF12, OSTC, CHAC2, IDS, TTK, NUP37, CCNA2, COX17, ARMC1, ZWINT, PSMA5, ATP5ME, ECT2, TNFSF13, TRIAP1, MTFR1, CBX3, ATP5PD, ERH, MYO1C, RHOBTB2, PSMA3, COA6, MRPS23, ELOC, NDC80, TPRKB, MXRA5, NME1, CCDC43, TOM1L2, RPA3, MRPL47, CKS2, CYCS, SERPINI1, TP53, POMP, DEPDC1, YEATS4, MIEF2, CCT5, PCNA, UBE2T, COX7A2, GOLT1B, MAD2L1, XPOT, CDKN3, KIF1C, CTF1, CCT2, VAMP2, FLII, MRPS17, POLR2A, FBXO5, ZBTB4, GGH, COX6C, SNRPE, GART, EEF1E1, PRELID3B, ALG5, CRY2, LDOC1, ADAMTSL5, PARPBP, IGF1R, SLIRP, NDUFB2, MIX23, PSMA2, SMG6, VDAC1, ATP5MJ, UCHL3, PBK, TIMM17A, TAF5, USP11, HMMR, H6PD, GID4, SNRNP40, KIF13B, CENPW, TBC1D31, GARIN3, PSMA6, CCNB1, TEX30, UBA2, CYP2S1, NDC1, CDC7, UTP6, DRG1, ILF2, PSMD14, PITPNA, SEC61G, LIN9, PSMB1, MZT1, SNRPB2, CAMTA2, BCCIP, SMCR8, VBP1, NDUFAB1, GTPBP4, NUDCD1, DMTN, RAD51AP1, LYAR, ZNF516, HMGB1, POLR2K, SNRPF, ACTL6A, TMEM70, NDUFA12, MRPL13, DLGAP5, ZWILCH, MINK1, FH, COX16, MND1, SLC25A15, SDHB

Column: 41598_2022_20927_MOESM10_ESM.xlsx-Table_S1-TF_regulons_including-Unnamed_99
Caption: GATA3, and PPARG19. TF regulons, including TFs and all targets, are shown in Table **S2**  Supplementary Table S2
Genes (47): POLQ, CRIP3, IQSEC3, PNPLA3, LIPN, ANKRD45, GINS4, DMRT3, SLC6A6, RACK1, CCR3, ERVV-2, ZNF114, LCN15, RPL10A, TDRD1, RD3, FCRLA, CHIC1, TENT5B, SNX8, IGLON5, GPR27, BTF3, SLC3A2, FADS1, CCNDBP1, SLC10A1, EEF1B2, CYP26B1, FADS2, CERS1, DIO1, ZNF658, ZNF716, EIF4B, CKAP2L, BTBD16, MRPS27, F2RL1, NT5DC4, ITLN2, IGBP1, TSHZ2, NLRP10, UBE2D3, TRIM55

Column: 41598_2022_20927_MOESM10_ESM.xlsx-Table_S1-TF_regulons_including-Unnamed_100
Caption: GATA3, and PPARG19. TF regulons, including TFs and all targets, are shown in Table **S2**  Supplementary Table S2
Genes (114): EIF3F, ANLN, RPL15, KIF11, MALL, NCAPG, ZWINT, PLK4, CFD, RAD51AP1, SHISAL1, KNL1, SKA3, BRCA1, FAM111B, GINS1, ASPM, NEK2, RPS2, NWD2, BUB1B, CD59, RPL7A, CHEK1, SGO1, CENPK, RPL27A, BUB1, CKAP2L, CCNB2, KIF2C, RPS18, POLQ, CLSPN, KIF15, NUF2, KNSTRN, CDC6, RACK1, ACKR1, DUSP26, AFG2B, ARHGAP11A, EXO1, BRIP1, WNT10A, FAU, RPS7, FANCI, RPL29, EVA1C, RPL10A, KIF4A, CENPF, SPAG5, TMEM216, KIF23, BLM, CCNE2, RPS13, PHYHIP, IQGAP3, CYP2C9, CYP2C18, EIF3L, ESCO2, ZNF165, PBK, CEP55, TOP2A, MCM8, DTL, EEF1G, RPL8, ZNF695, NUSAP1, NCAPH, RPL10, MCM10, ROR1, NEK4, SLC24A3, WDR76, KIF18A, DLGAP5, DEPDC1, CCNB1, PARPBP, RPL37A, CDC7, EEF2, CENPE, GNL2, RPS23, HOMER1, RPL3, RPL12, STIL, PLXDC2, CDCA2, RPL18, RPS3, SHCBP1, KIF14, TTK, RPL18A, CNR1, AURKA, RPS14, ECT2, RPL13, PRC1, WDHD1, CFAP96

Column: 41598_2022_20927_MOESM10_ESM.xlsx-Table_S1-TF_regulons_including-Unnamed_101
Caption: GATA3, and PPARG19. TF regulons, including TFs and all targets, are shown in Table **S2**  Supplementary Table S2
Genes (36): NDUFS4, TEX46, RPL34, SPACDR, CISD2, RPS15A, COMMD6, RP9, NDUFA12, KGD4, COMMD8, RPL22, ARPC3, ATP5MK, CORT, COPS4, BUD23, ING1, COX7C, WFIKKN1, GHITM, ZNF212, RPL23, YIPF5, TRRAP, SNX6, ATP5PB, DNAJB6, DNAJA2, MRGPRX3, SRP9, UXT, TOP6BL, MYL12A, DOT1L, NFU1

Column: 41598_2022_20927_MOESM10_ESM.xlsx-Table_S1-TF_regulons_including-Unnamed_102
Caption: GATA3, and PPARG19. TF regulons, including TFs and all targets, are shown in Table **S2**  Supplementary Table S2
Genes (557): CLPTM1, ROBO4, EFNA1, TFE3, CCDC142, UBE2O, SLC4A2, RITA1, NPLOC4, MAFG, ALDH3B2, HGH1, PPFIA3, C19orf47, TNK2, TRIM11, IQCC, ZNF341, TRIM28, ARF1, KDM2B, TMEM94, EMC1, TNFAIP1, NADK, PLXNB2, SLC37A1, CHTF18, KCTD5, BABAM1, PANX2, SLC35E4, NKIRAS2, SNAP47, PC, COQ8A, P3H4, P3H1, YIF1B, LOXL2, SLC25A19, DAZAP1, CD99, MXD3, SUPT5H, DNMT1, TBC1D10B, DHRS13, CEP85, RALY, CRYBB3, CDK2AP2, PPARD, MIEN1, XRCC1, FLT4, LARS2, LRRC45, CASKIN2, MAP3K14, TIMM44, ACLY, SCARB1, SLC41A1, CAMSAP3, TBC1D24, PSMD3, DDX49, DPP3, SCAMP3, ACAP3, HGS, NCAPH2, CANT1, NRGN, HMCES, ERBB2, VAX2, CCDC134, BANP, SPNS1, SCNM1, BCL2L1, MAMDC4, PPP6R1, TFG, RBBP8NL, CD276, SPSB1, ERAL1, KTI12, LZTS1, SPINDOC, PLA2G15, INPP5J, SIPA1, AARS2, IL22RA1, SCX, SLC6A6, DEDD, CDK16, IP6K1, TOR3A, DHX30, CLCN2, GLYCTK, DPP9, GPS1, ARHGEF11, COL18A1, TRPM2, DAGLA, TREX1, PMPCB, SIRT7, DHX37, GRK2, HELZ2, COPG1, AP1B1, ACTR5, SLC22A23, ADRM1, TEAD3, ACOT7, GGCX, DOT1L, C1QTNF6, ZBED8L, UBALD2, TIMELESS, UBA1, COL4A1, GALK1, CDR2L, GTF3C1, PROB1, PTBP1, SH2B2, STK32C, NDUFS7, HSPA6, PIAS4, MCRIP1, CNFN, SFN, MVK, UBE2J2, NCKIPSD, SMG5, CTXN1, TMEM222, MAZ, CGN, NECTIN4, UCK2, HM13, ANKS1A, RASL10A, CARD14, TAGLN2, UNC119, GMEB2, GCN1, RABEP2, CYTH2, CCDC137, PSMD2, SRCIN1, AKT2, MED24, MNX1, PFDN2, VWA1, SREBF1, SIRT2, JARID2, PDXK, NUDC, COASY, STOML1, BAX, NUP62, TBC1D20, RNF40, ISG20L2, CEP250, CSNK1G2, ATP13A2, PSMD11, METRN, PRR19, ACTN4, SDF4, OGDH, PIGY, MFAP2, NAGK, MMP15, ARID3A, MROH6, TMEM132A, NACC1, DTX4, POMGNT2, TUBB2A, GRB7, TPD52L2, RHBG, SEC13, EPB41L1, SLC52A2, GPAA1, HSPBP1, PRPF19, GPI, WARS2, MCOLN1, BRPF1, FOXK2, USP21, SLC19A1, FBXW9, AP3D1, CCDC85C, MKNK2, RAF1, PPP5C, TECR, AKR1B1, SMG9, E4F1, SRC, EFHD2, PRSS8, PELP1, ZNF687, ALDOA, SYNE4, TOM1, BCL2L12, TONSL, B4GALT3, PFKFB4, MAPK8IP2, ZGPAT, AAR2, SH3GL1, SMAGP, NCLN, BSG, GAS2L1, RNFT2, ALDH16A1, RAB11FIP3, FOXRED2, SH2D2A, CASTOR2, ALPK3, ATXN7L3, TIMM50, CDC42EP1, GMPPB, CCDC28B, RAB4B, XRCC3, EMC9, INCENP, RHBDD3, ZBTB7B, TKT, BRME1, ASPSCR1, CCHCR1, SLC16A3, PROSER2, PPP2R1A, PI4KB, SLC29A2, CABLES2, RBSN, LRRC46, SLC38A12, URB2, SMYD5, DDX39A, ZNF335, ZNF277, SMTN, HNRNPL, TCTA, MIIP, PYCR3, SLC5A6, TANGO2, STRN4, IFRD2, MAP6D1, LSM14B, MBD3, DAG1, UBE2S, TRAF4, NOCT, SALL4, SNX8, ADAM15, FLAD1, BGN, NLGN2, SLC25A39, CDH24, CYB561, ACAD9, MSTO1, RELT, CNNM4, CDA, BDH1, IRAK1, IGSF9, PUSL1, PLEKHM2, C1orf174, FAM219A, DNMT3B, MELTF, LIN37, USF1, HID1, PPP1R16A, ZNF473, TMEM53, CFL1, DHX34, GRINA, GSK3A, MRPL38, SBNO2, ATAD3A, SRM, GANAB, ERI3, OPLAH, AMPD2, DHCR7, CEP72, ARFGAP1, KLHL22, NTHL1, NECTIN2, CTPS1, FBXO46, DOHH, XYLT2, UQCC3, G6PD, SAC3D1, ANGPTL4, ATP6AP1, MAP7D1, FAM53A, SREBF2, TOP3A, NHERF1, COL4A2, FASN, CTSA, TMEM214, SLC25A1, RRBP1, CBX2, JMJD4, ABCD1, CYBC1, PPP1R12C, JUND, GRWD1, U2AF2, COLGALT1, RAD23A, CDK11B, HPCAL1, LIN7B, CLPB, ZDHHC18, TRAF2, FHOD1, TMC6, AMOTL2, PLCG1, DDX11, ST3GAL2, MAN1C1, DLL4, TCF3, HS6ST1, SCAF1, PREB, NUP210, FAM131A, SLC52A3, CHMP4B, POLR1G, PRSS22, PLAUR, GRN, TROAP, CCNF, POLD1, PIP5K1A, TMEM161A, JPT1, JMJD6, SYNGR2, RANGAP1, PLXNA1, MOCS1, TEDC1, CENPO, ATP5MC1, ANO8, MRPL37, SYDE1, ZSWIM4, SSBP3, SHC1, ADAR, TACC3, ANKRD54, RASL10B, RRP1, LIG1, CEP131, LDLRAP1, RABL6, C1orf35, STK40, FOXO6, WDR18, MTX1, PAK4, TMEM243, SAPCD2, PKMYT1, UCKL1, SUSD2, TOMM40, PRCC, POLR2E, PRSS27, PEA15, BOP1, ESPN, PLCXD1, FAM234A, TFAP2C, ATF5, FOXM1, P4HB, CBARP, CDKN2D, FAM222A, TSEN54, CNP, ABTB2, LLGL2, EIF4G1, SCRIB, POLA2, ZNF526, APLP1, PSENEN, WDR62, SPINT1, MAP3K10, RBM10, AMH, ZNF668, PPP2R3B, TM7SF2, CASKIN1, OCEL1, ITPKC, EFNA3, MAST2, NELFCD, ZNF672, CNIH2, HYAL3, KRT80, ISYNA1, DYSF, MTG2, CRYBG2, EHD1, PAGR1, PDRG1, HCFC1R1, TMEM41A, ENTPD6, PDGFB, PVR, GBA1, METTL26, RBM42, COL5A3, UPK3B, AKT1S1, ARMC6, SEC61A1, QPCTL, HEYL, GPKOW, HAUS5, EIPR1, VASH1, CLUH, ESPL1, THOP1, DNAJC11, CFAP74, LONP1, LSR, INHA, SRGAP2, MVD, TRMT5, EPHX1, EPN3, ARHGEF40, NAGLU, OLFML2A, LSS, SRMS, CD320, MMP11, PLOD1, SLC26A6, PLXND1, GTPBP3, PMM2, ARHGAP39, MRPS12, ACSS2, BYSL, LMNB2, SGTA, RASSF1, NSFL1C, PI4KA, XXYLT1, RAE1, OXCT2, VPS37C, KSR1

Column: 41598_2022_20927_MOESM10_ESM.xlsx-Table_S1-TF_regulons_including-Unnamed_103
Caption: GATA3, and PPARG19. TF regulons, including TFs and all targets, are shown in Table **S2**  Supplementary Table S2
Genes (96): ZNF281, RPL35A, PLEKHA8, GNA13, RPL27A, KIFAP3, RPS14, RPL7A, MAP3K1, EEF1G, MFHAS1, SNX10, DENND1B, ST8SIA4, RPL10A, NDRG3, MRPL9, ZBTB41, MACROD1, SMC6, MMEL1, MCL1, CEP170, MZT2A, COPA, UBE2Q1, CREG1, CRY1, FAM171B, DHX9, LBR, RPL41, RPL18, CHST11, STN1, STK3, MPHOSPH9, RPS18, EIF2AK2, RPL13, MGST2, BLZF1, TMEM225B, TDRKH, OSBPL11, FIRRM, KIAA0040, LIN54, SLC2A13, FIS1, RPL37A, TESC, RPS29, FAU, FMR1, ADIRF, TMEM65, COX4I1, RBBP5, RPL10, SERPINB9, S100P, CD109, SNRK, CCSAP, TENT5A, ARL13B, LYN, PEA15, ABL2, RPS8, TPM3, TSPO, GPHRA, IRF2BP2, TSGA10IP, SPRTN, MBNL1, PGM2L1, SNX27, SUCO, RPS10, ATL2, PTP4A1, NT5C, PIGM, ENAH, RPS3, VSIG2, AHCTF1, SEC22C, ASB13, CDC27, PDE4DIP, TMEM170B, ELOVL5

Column: 41598_2022_20927_MOESM10_ESM.xlsx-Table_S1-TF_regulons_including-Unnamed_104
Caption: GATA3, and PPARG19. TF regulons, including TFs and all targets, are shown in Table **S2**  Supplementary Table S2
Genes (36): CENPA, CKS1B, CLUL1, UBE2C, CDC20, KRABD2, CDK1, ZNF18, MAP6, CCNA2, PCM1, ZNF624, ZNF14, CCNB2, AURKA, RABEP1, ZNF287, CDKN3, ZNF286A, RTL6, ZNF483, RACGAP1, KIF2C, ARB2A, SHCBP1, SPC24, ZFP3, PTTG1, CCDC148, ZSWIM7, KIF20A, ASF1B, BIRC5, ETFRF1, TOP2A, SRBD1

Column: 41598_2022_20927_MOESM10_ESM.xlsx-Table_S1-TF_regulons_including-Unnamed_105
Caption: GATA3, and PPARG19. TF regulons, including TFs and all targets, are shown in Table **S2**  Supplementary Table S2
Genes (41): RNF32, NPTXR, EVC2, CALR, NDUFS2, MPPED2, LRRC59, SLC50A1, GNB5, CCT3, GGCT, HYDIN, KIF14, CDC25C, PSMD4, ARHGEF10, EFCAB6, DGKG, FEN1, ZNF334, LRRC49, MAGI2, IL12A, TRMT9B, SLC27A2, CEP126, RIC3, CKS1B, PKD2, SPATA7, PARP11, ANKRD31, CD40, HOXB3, VDAC1, XKR6, SCD, UBE2T, HDGF, CACYBP, ZKSCAN7

Column: 41598_2022_20927_MOESM10_ESM.xlsx-Table_S1-TF_regulons_including-Unnamed_106
Caption: GATA3, and PPARG19. TF regulons, including TFs and all targets, are shown in Table **S2**  Supplementary Table S2
Genes (116): SPRR1A, DHCR24, DUSP23, SLC50A1, MAP2K1, BLVRB, LRRC59, ADISSP, MTHFD2, POP7, BOLA3, SYTL2, CTAG1A, CLPP, ARHGEF28, PLAUR, ZNF44, CARF, FAM13B, WDR11, ERMAP, POLDIP2, SLC25A1, GALK1, FAM219B, C19orf73, CKS1B, ZNF485, SPRR1B, FAM149B1, RGCC, MYDGF, CALR, AP3M2, AGO4, MRGBP, CLK1, RPN1, UBE2S, NSMCE4A, SOX2, SLC39A7, ERG28, COPG1, CTAG1B, CCDC167, NDUFS6, SRSF5, PF4, PEA15, PPWD1, SLC39A3, ALYREF, VKORC1, SDF2L1, UBE2C, CHAC1, RANBP1, TOMM40, NUDT1, POLI, SHMT2, FDPS, SLAMF9, MAGEA4, PSMA7, IGFBP3, BIRC5, LGALSL, MRPL36, JTB, RPN2, RITA1, FBXO38, SEC13, FANK1, HYAL2, POLR2F, COX7B2, KPNA2, P4HB, TGS1, COPRS, MAD2L2, AP2S1, APOC1, BOLA1, ZNF33B, HSPBP1, POMGNT2, UQCC3, EBP, PRELID2, MIF4GD, PSMD8, TNFAIP1, EVA1B, LAGE3, PSMB4, PSMD2, CBR4, FSIP1, RAB5IF, CENPA, YIF1B, TOR3A, PRDX2, MRPS12, PSMC4, NUDT13, NSUN6, TUBA1B, DHCR7, NECTIN2, HDGF, ZNF33A

Column: 41598_2022_20927_MOESM10_ESM.xlsx-Table_S1-TF_regulons_including-Unnamed_107
Caption: GATA3, and PPARG19. TF regulons, including TFs and all targets, are shown in Table **S2**  Supplementary Table S2
Genes (203): FIGNL1, MCM10, LRR1, CEP78, PSAT1, ASF1B, RAD1, EVC, PLCH2, SHCBP1, ZFAND2B, RMI2, CCNB2, NRIP1, CTNNAL1, ANXA8L1, DTL, SPC24, PCNA, CAPN12, ZNF367, PCLAF, PRC1, BIRC5, DEPDC1, BRCA1, MESP2, KIF20A, KIF4A, PTPRU, ZWINT, CCNE2, GMPS, MGMT, DBF4, RFC5, DUOXA1, CTSV, SPOCD1, LIN54, SLC2A9, ESCO2, FAXDC2, BRIP1, FAM111B, DHFR, RAD51AP1, SMC2, CDC45, DACH2, XRCC2, CHEK1, ARPC5L, CIP2A, GSDME, NUSAP1, KIF23, GLE1, MCM3, MSANTD3, MOB3C, NSG1, SAE1, PBK, BUB1, KIF11, EXO1, SGO1, KLHL29, SLBP, CENPH, PLK4, HTR7, SKA1, MCM6, VRK1, KIF18A, UNC5B, APOL1, TMSB15A, MSH2, YWHAH, CENPU, RFC3, NUF2, PRDM11, SKA3, POLQ, NCAPG, ECT2, FAH, CDC7, KIF2C, KLHL3, BUB1B, ANLN, CLSPN, BARD1, AURKA, KRTAP5-10, PARPBP, RINL, SMIM1, NDC80, TUBG2, RFC4, TOP2A, MCM2, DLGAP5, ETNK2, SSH3, LAMB3, CDCA2, KIF15, CDKN3, DSN1, KLHL23, SEPHS1, RMI1, RRM1, FEN1, EXOSC2, DSCC1, TMEM38B, NCAPH, ALOX5, TOP1MT, TFEB, LY6D, NMU, TPX2, INKA1, USP1, CPQ, CENPA, C9orf40, CEP55, PLCD3, MAD2L1, MELK, DEPDC1B, RRM2, MCM4, WNT10A, CENPF, FAT2, HMGB2, GINS2, RACGAP1, ATAD2, LHX2, RHEX, DUOX1, DEK, DNAJC9, CDK1, CCNA2, TTK, WDR76, CDCA7, CENPK, PRIM1, FBXO5, RIPK3, MSH6, CCDC9B, LMNB1, UHRF1, NCAPG2, SYT10, IRS1, PTTG1, GINS1, NEMP1, WDHD1, FANCI, TMPO, CDC6, MRM2, CCNB1, CDCA5, HHAT, BLM, CDC25A, CYB5R1, CKS2, C4orf46, TIPIN, ERCC6L, TMEM25, LIN9, ORC1, NEK2, FGFR3, TMEM106C, KNL1, SLC7A4, KPNA2, NANP, ZWILCH, HOXD1, ID2, CDC25C

Column: 41598_2022_20927_MOESM10_ESM.xlsx-Table_S1-TF_regulons_including-Unnamed_108
Caption: GATA3, and PPARG19. TF regulons, including TFs and all targets, are shown in Table **S2**  Supplementary Table S2
Genes (59): VASN, ELK1, OLFML2A, CEBPA, MCAM, SEC61A1, SND1, ULBP3, PDXP, SAMD15, TRIB3, PDGFRB, C11orf96, SPATA7, COPG1, THY1, CD99, ZNF396, AP1B1, FJX1, SQLE, MYBL2, DNAAF11, RSPH3, GPNMB, IRAK1BP1, CDC20, KCTD5, DHCR24, RPN2, PIK3C3, RIOK3, SNAI1, FBXO16, COL5A2, IFFO2, TAGLN2, KLB, EBP, UBE2S, POLDIP2, SPATA6L, MACC1, P4HB, TRAPPC8, DHCR7, ELAC1, LAGE3, ZNF415, DNAJC28, UBE2C, VWA1, CD320, ZNF763, TOMM40, SPARC, TMEM107, NOCT, ZNF214

Column: 41598_2022_20927_MOESM10_ESM.xlsx-Table_S1-TF_regulons_including-Unnamed_109
Caption: GATA3, and PPARG19. TF regulons, including TFs and all targets, are shown in Table **S2**  Supplementary Table S2
Genes (115): SLC18B1, ESD, IL6R, TMEM98, COL2A1, L3MBTL3, SLC29A1, SLC4A3, GALNT12, SESN2, BAIAP2L2, CMTM8, TRIM17, LMO4, SYT7, ZNF488, LANCL3, USH1G, CCDC181, ATL1, RPS12, SLC15A5, ARMCX2, KSR1, ACKR2, CRKL, ZDHHC13, ARL4D, P2RY2, USP2, BBS12, PLAU, SLC35B4, MAB21L4, RDH12, RPL27A, GSPT2, SLC6A6, ADGRV1, MYO1H, TMEM40, AR, SLC35D2, CDC42EP3, FZD5, FDXACB1, ACOT7, HCAR3, SYNJ2, HYAL4, SLC9A7, APOD, RPL12, CAPN11, RPS4X, TSHZ2, LSP1, TIMD4, MDM2, DHRS4, DRD1, RFX2, CDR2L, RACK1, GAL3ST1, CYP2C18, NSG1, MFSD6L, CDH12, CASP1, ETNK2, RPS17, SLC25A17, SERPIND1, FBXL2, PRXL2A, SYT8, KIF3B, PARM1, TNNT3, BEX5, HCAR2, DYRK4, AKR1B15, FADS6, DENND2C, IFFO2, TNNI2, DHRS7, LIMK2, RPL35, F5, TIMP4, TG, AK3, RAB7B, SLC1A7, XKR7, MPHOSPH6, LPAR3, RPL37A, LCE1E, RPL31, NIPSNAP3A, EPHB2, TRPV6, OVGP1, KRT13, ACP7, XYLT1, AQP10, MAB21L3, AKR1B1, F2RL1, SCGB3A1

Column: 41598_2022_20927_MOESM10_ESM.xlsx-Table_S1-TF_regulons_including-Unnamed_110
Caption: GATA3, and PPARG19. TF regulons, including TFs and all targets, are shown in Table **S2**  Supplementary Table S2
Genes (97): HOXD3, PUF60, DAB2IP, SPATA6L, TUBA1B, PCNA, CDK1, LACTB2, SNRPB2, UBE2T, CHCHD4, SLC27A2, GGCT, PRDX1, MBP, DAD1, PSMD7, LRRC59, FAM25A, BUD31, PDCD5, STIMATE, BTBD9, PKD2, PTGR3, SEC61G, TSHZ2, NME1, IDI1, CENPH, DSCC1, PDE4A, RHBDD1, LPAR3, RAI2, DPM1, FCRLB, HOXA3, TEX30, TPI1, PCNX2, SEC23B, SDHB, PTTG1, KRT18, EBF4, ENO1, MPPE1, MORN2, EIF2S2, ACACB, SLIRP, TRIM35, NEK2, MRPL51, SQLE, NFE2L2, CDC25C, HMGB3, MTERF4, MCC, VRK1, VDAC1, MOCOS, COX17, ZSCAN30, MRPS17, PRDM11, ATP5MF, TMED2, RACGAP1, CCNA2, POP4, FAHD2B, SNX4, PTPRN2, ATP5PD, ZWINT, TFRC, ZNF516, MANF, ZBTB4, C1RL, TSPYL4, MOSPD1, CTBP2, MVB12B, GABBR1, CCNB1, CD24, CDKN3, ABCD3, MAGEA9, IRS1, ZSCAN12, ZNF154, COX6C

Column: 41598_2022_20927_MOESM10_ESM.xlsx-Table_S1-TF_regulons_including-Unnamed_111
Caption: GATA3, and PPARG19. TF regulons, including TFs and all targets, are shown in Table **S2**  Supplementary Table S2
Genes (71): DONSON, CDCA3, RPL10A, EIF4B, CFAP68, RPS10, EEF1G, RPL34, RPL4, FANCD2, IGBP1, RECQL4, ZNF850, POLA2, RPS17, FANCB, RPL37A, KDM2B, RAD54L, RPL31, ZGRF1, RPS27A, GPR15LG, RACK1, NUP85, GDF5, FANCC, RPS25, TMEM266, SNX11, NT5M, EEF1B2, TICRR, RPL37, RAD18, RPS3A, WDR62, RPL36AL, RPL26, CYP2D6, GEN1, SASS6, RPL11, C21orf58, RPS23, NACA, RPL5, SLC25A14, RPL17, FABP6, TOPBP1, RAF1, ST13, DBF4B, CEP72, CIT, RPS4X, POLE, CHMP3, ZNF530, ATAD5, EEF1A1, RPL23, RPS24, HDLBP, MMS22L, PLK1, RPL7, ZNF551, KNTC1, PGAM2

Column: 41598_2022_20927_MOESM10_ESM.xlsx-Table_S1-TF_regulons_including-Unnamed_112
Caption: GATA3, and PPARG19. TF regulons, including TFs and all targets, are shown in Table **S2**  Supplementary Table S2
Genes (90): AURKA, VWA1, UBE2C, NEK2, UHRF1, MYBL2, TK1, ASPA, BIRC5, ZNF540, LRRC3B, NCAPH, ENO1, MCM2, ESPL1, BUB1B, POLK, PFKFB4, CCNB2, KIF23, CDC20, TOP2A, KIF4A, GOLGA8S, PAFAH1B3, CDC6, SERPINE1, LAMB4, RANBP1, MTO1, ETV4, AURKB, CKS1B, KIF2C, SLBP, CDK1, TOMM40, NECTIN4, CDC45, MARCKSL1, GRB7, JPT1, CDT1, INCENP, TUBA1B, NR3C2, CREBRF, UBE2S, KCTD5, GDF15, BUB1, EBP, TRIP13, SLC9A9, RXFP1, SACK1D, RRM2, ECI2, UBE2T, FEN1, CD276, CDCA5, DBI, ASF1B, SEMA7A, ZFP14, SKIDA1, CCNA2, SPINT1, TKT, SAPCD2, TAGLN2, SQLE, KCNK1, NUDT1, MINDY3, SFN, VEGFA, IQGAP3, CEP55, TPX2, CLDN4, KLHDC1, MCM10, C1QL3, ZNF483, DHCR7, POC1A, FCRLB, DLG2

Column: 41598_2022_20927_MOESM10_ESM.xlsx-Table_S1-TF_regulons_including-Unnamed_113
Caption: GATA3, and PPARG19. TF regulons, including TFs and all targets, are shown in Table **S2**  Supplementary Table S2
Genes (61): NEK2, NBR1, TRIM68, CCNB1, CALU, DGLUCY, CDK1, KIF20A, BUB1B, NUF2, KIF4A, BIRC5, MVB12B, VWA5A, TFDP2, ZNF552, HOXB1, KIF11, OSBPL2, PGPEP1, MEDAG, CHRNA7, KIF23, SHCBP1, PTTG1, CCDC33, NUSAP1, SLC52A1, PLEKHG7, HMMR, LMNB1, TUBA1B, CDKN3, KIF15, MAD2L1, TNFRSF11B, SACK1D, CRY2, DSCC1, IFT140, NCAPH, CEP55, MTHFD2, KPNA2, TMEM116, ANLN, KIF2C, PRKAB1, CCNB2, CCNA2, ZNF846, AURKA, PAICS, SAMD12, DLGAP5, CALCOCO1, TBC1D2, RRM2, DHX58, CDC14B, CENPW

Column: 41598_2022_20927_MOESM10_ESM.xlsx-Table_S1-TF_regulons_including-Unnamed_114
Caption: GATA3, and PPARG19. TF regulons, including TFs and all targets, are shown in Table **S2**  Supplementary Table S2
Genes (61): HPN, FTL, BEST4, AMOTL2, HERPUD1, FGF11, ACLY, KCNK9, NECTIN4, THEM5, TLR4, BRI3, MAGEA9B, ZNF510, NOMO2, ALKBH8, HYOU1, ESPL1, RPL7A, TMEM232, ZNF658, KRT10, RECQL4, ZNF114, RPL12, TFF2, PLAUR, TK1, TRMO, CPZ, HOPX, COQ9, FABP3, KLHL9, CAAP1, ATP10B, NMRK1, CHI3L2, LPAR1, COL10A1, TYRO3, TOR3A, C2CD4A, RPL35, PRSS8, OSTF1, IFT74, UBE2C, BCAR3, P4HB, FOXM1, APOL4, NECTIN2, C9orf85, MYO18B, COPG1, COXFA4L3, MAPK15, ZCCHC12, DEPP1, ZNF189

Column: 41598_2022_20927_MOESM10_ESM.xlsx-Table_S1-TF_regulons_including-Unnamed_115
Caption: GATA3, and PPARG19. TF regulons, including TFs and all targets, are shown in Table **S2**  Supplementary Table S2
Genes (84): CENPA, MCM10, DEPDC1, CERS3, KIF15, SKA1, OIP5, KRT33A, BUB1B, TFRC, AURKA, NDRG1, EXO1, ZWINT, RRM2, CFI, NCAPH, PCLAF, TTK, ZNF671, RIMKLA, PALM, CDC6, CDC45, TK1, CLSPN, KIF23, ST6GALNAC6, DOCK3, PFKFB4, CDCA5, KIF20A, SKA3, KIF14, CKAP2L, NUSAP1, KIF4A, CCNB2, NUF2, ZNF135, TUFT1, CENPF, TRIP13, SACK1D, FANCI, UHRF1, TOP2A, PLD4, NSUN2, SELENOI, CCNE1, BUB1, GNL3, NEK2, GAPT, UBE2C, DTL, TICRR, LPAR1, ESPL1, CDK1, CEP55, GPD1L, NUP58, FCMR, CA2, CLVS1, PRC1, ANLN, ZIK1, CENPI, IRX2, KIF2C, TOP2B, ACSL1, ESCO2, IQGAP3, BRI3BP, MANEAL, HACD1, GINS1, CCNA2, CDCA8, ZNF154

Column: 41598_2022_20927_MOESM10_ESM.xlsx-Table_S1-TF_regulons_including-Unnamed_116
Caption: GATA3, and PPARG19. TF regulons, including TFs and all targets, are shown in Table **S2**  Supplementary Table S2
Genes (111): DARS2, CHST6, TICRR, DTL, MCM10, ZNF724, SKP2, RPL13A, GAS2L3, TMEM229B, TAX1BP3, CKAP2L, PUS7, ARHGAP19, POLR3GL, CLCN5, POMK, SUV39H2, CDCA8, POLQ, KIF4A, RETREG2, RFC3, SLC24A2, CENPI, MTBP, DNAJB2, DOK4, SFMBT1, MASTL, NUP205, CHD1L, KIF14, NETO2, GMPR2, KNL1, DNA2, KIF18A, FOXM1, GSTCD, CENPF, GABARAP, SGO1, CDC45, TTK, GLRA3, ANLN, GMFG, ZNF556, SASS6, KIF15, VASH2, SUZ12, CIT, SKA3, ESCO2, PARPBP, BRIP1, TDP1, ZNF165, MTFR1, KIF20B, PRIM2, ISCA2, WDHD1, PLK4, XRCC2, CCDC69, RAD54B, OTOGL, ASPM, LITAF, LRP2, ZNF878, C19orf33, FIRRM, NUP155, UBXN1, BUB1B, HOXB7, BRCA1, PDSS1, TPX2, SPDL1, TOP2A, SOX11, BRCA2, RAB3IP, MAP7D2, GABRR1, SLF1, ADAMTS20, INTS8, ZNF850, ZNF695, GABRR3, MMS22L, POU4F1, RAD21, BUB1, ATAD5, DHRS3, SPAG5, GJA3, VSIG2, SCD, TEF, SYT14, STIL, SMC1B, ERCC6L

Column: 41598_2022_20927_MOESM10_ESM.xlsx-Table_S1-TF_regulons_including-Unnamed_117
Caption: GATA3, and PPARG19. TF regulons, including TFs and all targets, are shown in Table **S2**  Supplementary Table S2
Genes (67): KRT13, RPS27A, CDC6, MCCC2, SPATA17, PLEK2, ACSF2, RPS5, RPS15A, CHAF1A, RNF130, ZNF724, NEK10, SIRAL2, SGK2, ZNF726, RACK1, SDR16C5, RPL6, RPS3, SCG2, RPL13, PRNP, BLTP3B, HOXD1, RPS8, RPS11, RPL34, DZIP1L, RPS4X, BTF3, EEF1B2, ZNF675, RPL10A, RPS18, ANKRD27, AQP3, EEF1G, RPS12, CD68, INPP4A, SPAG9, ZBTB8B, DSC3, COL28A1, GAN, RPL15, CGN, CHKA, RPS17, RPL37A, NSG1, FREM2, CRTAP, RPS3A, EEF1A1, POTEM, RPL11, DHRS3, TSPAN3, RPL7, RPL3, UXS1, RPS23, F2RL1, SLC19A2, KCNJ13

Column: 41598_2022_20927_MOESM10_ESM.xlsx-Table_S1-TF_regulons_including-Unnamed_118
Caption: GATA3, and PPARG19. TF regulons, including TFs and all targets, are shown in Table **S2**  Supplementary Table S2
Genes (45): MCHR1, TMEM253, RPL23A, NSA2, ANG, CCDC116, ELF1, NPM1, ECI1, RPS4X, GABRR2, RPL31, NCAPH2, SLC46A1, RNF151, DYNLT4, RNF185, NRTN, EIF4B, C16orf95, PKN1, CFAP141, MMP23B, FAM43B, TMEM240, RPL26, RPS24, SUCLG2, LRRC45, ZNF775, RPS25, UQCRH, C15orf62, GDF9, HCST, CCDC61, TSPAN4, IGBP1, ASPNAT, FAM53A, VTI1B, SPATA45, GJC2, CYP26B1, RPL17

Column: 41598_2022_20927_MOESM10_ESM.xlsx-Table_S1-TF_regulons_including-Unnamed_119
Caption: GATA3, and PPARG19. TF regulons, including TFs and all targets, are shown in Table **S2**  Supplementary Table S2
Genes (33): DAG1, ZNF616, P4HB, EFNA3, SMAD5, ORC3, ZNF14, SESN1, SLC29A4, SEC13, CD99, ZNF415, COMMD10, CTSA, ZNF230, ZNF888, DHCR24, FIG4, PHYH, ZNF816, GADD45GIP1, JUND, RTN4RL2, NKX6-1, MYBL2, PEA15, GYS2, ZNF20, MUC1, ADGRF4, MRPL37, TMC5, GLRX3

Column: 41598_2022_20927_MOESM10_ESM.xlsx-Table_S1-TF_regulons_including-Unnamed_120
Caption: GATA3, and PPARG19. TF regulons, including TFs and all targets, are shown in Table **S2**  Supplementary Table S2
Genes (47): GTF2IRD2, ZNF846, SMG8, PHB1, ARHGEF28, RPA3, ACOT11, NFAT5, MBD5, FARP2, TUBA1B, SNURF, MTHFD2, PRDX1, SH3RF1, ZNF552, ABCC3, RPN1, PCCA, ANKAR, OVCH2, MOCS3, SDHB, PCNA, TMEM178A, ZNF44, AKAP7, DGLUCY, PRDX4, TUBG2, POP7, DNMBP, ATF7IP2, CALU, AGBL2, NPAP1, PSMA7, ZNF211, CHCHD2, ZNF561, POP4, CYP3A5, MRPS17, TUBA1C, PSMC2, ALDH1L1, ECHDC2

Column: 41598_2022_20927_MOESM10_ESM.xlsx-Table_S1-TF_regulons_including-Unnamed_121
Caption: GATA3, and PPARG19. TF regulons, including TFs and all targets, are shown in Table **S2**  Supplementary Table S2
Genes (64): COX6A1, COBLL1, CHIT1, ENO1, CACNA2D3, DPM3, C4orf36, MRPL33, PHF21A, LRP2BP, ICMT, TFB1M, SLBP, MBD5, ZSCAN30, CST2, CDC42, CFAP58, DPM1, ANKRD31, SDHB, PSMB3, MRPL14, ZNF516, EBP, DAD1, DDOST, POP4, C11orf65, GLRX5, ADHFE1, FBXO16, NUDT1, TUBA1C, C6orf163, BRK1, MEA1, SMARCD2, PRDX1, AFG1L, TUBA1B, YRDC, SLC26A5, VXN, NDUFC2, TPI1, KLHDC3, RIC3, RPN1, CAPS2, UQCR10, BAZ2B, CFAP70, CABYR, DRC8, ZNF397, MYDGF, BCAP31, ATP5MF, CEP126, ZDHHC11B, MAGI2, MRPS17, HTRA4
